Source: Rummagene, which extracts columns of genes from supplementary tables. Genes are given as human symbols even where the study used another organism, and not in the table's order.

Genes (22): IRX2, DNAJB4, RPSA2, ASTN1, MRPL3, DCUN1D1, DELE1, DBR1, TOMM5, CNKSR1, IARS1, B9D2, CNPPD1, EIF4A3, WDR43, TRMT61B, LDLRAD2, CD1E, DHX36, CCT5, METTL5, CTNNAL1
Column: v319.xml-Table_3-Gene

Genes (22): SST, TCF25, HMGXB4, METTL21C, ADSL, ZNF596, IL22RA2, MIMS1, FBXO28, EML3, UGT1A7, RNF115, ECHDC2, GPN1, N4BP1, MEGF6, IGIP, RNPEPL1, POLR2D, CCDC92, RNF168, CENPO
Column: v319.xml-Table_3-Gene_1

Genes (22): MAP3K6, PRDM9, PSMD12, RSL24D1, DYNLT2B, LRRC31, SELENOI, PAK1, PSME4, ZIC1, NCBP1, DEFB4A, BIN3, SCNN1D, ZNF487, POLR3C, RHBDF1, RFC5, RAD51, DYNC1I2, GPATCH3, CDC73
Column: v319.xml-Table_3-Gene_2

Genes (23): TMEM50B, MAK16, L2HGDH, PDLIM2, NFU1, OR6C6, GCFC2, ZC3H6, LNPK, RGL2, RPA3, CD81, KCNK18, TRAPPC10, FHIP1B, BLTP1, SNX5, GCSH, CAMTA2, CSNK2A1, YPEL3, PCDHB4, DTX2
Column: v319.xml-Table_3-Gene_3

Paper: PMC10686523
